Paper: PMC5806436
Source: Rummagene, which extracts columns of genes from supplementary tables. Genes are given as human symbols even where the study used another organism, and not in the table's order.

Column: 12862_2018_Article_1135.nxml--Antigen
Caption: well as dilutions used for Western blotting and immunofluorescence analyses are specified in Table **1**  Primary antibodiesPRDX1PRDX2PRDX3PRDX4PRDX5ATPBCAT
Genes (6): CAT, PRDX1, PRDX2, PRDX3, PRDX4, PRDX5
